Paper: PMC11894076 (part 1 of 3)
Gene lists read by software from the paper's tables and supplementary files (Rummagene). Names were converted to human gene symbols, whatever the organism studied; row order is not kept.

Column: 41467_2025_57668_MOESM1_ESM.pdf-23-6_CD8A
Genes (23): CCL3, CCL4, CCL5, CD69, CTLA4, CXCR3, GNLY, GZMB, GZMK, IFNG, IL21, IL23R, ITGA1, ITGAE, KLRB1, MKI67, NKG7, PMCH, PRF1, RORC, SELL, TIGIT, TNFRSF4

Column: 41467_2025_57668_MOESM4_ESM.xlsx-Figure_2B-GeneID
Genes (74): ALDH3A1, APOC1, APOC2, C1QB, CAMK1, CCL17, CCL20, CCL24, CCL3, CCL3L1, CCL4, CCL4L2, CD1B, CHIT1, CPVL, CSF2, CXCL2, CYP1B1, DUSP1, ECM1, EEF2, FABP4, FABP5, FBP1, GNLY, HBB, HLA-A, HLA-DQA2, HP, IFI30, IFIT2, IFITM2, IFNG, IL1B, IL1RN, IL2, IL21, IL32, IL6, ISG15, ISG20, ITGB2, KLRB1, LAIR1, LCN2, LGALS1, LGALS3, LPL, LYPD2, LYZ, MAL, MARCO, MSMB, MT-ATP8, MT-CO1, MT-CO3, MT-CYB, MT1F, MT1G, PPDPF, RETN, RPS26, S100A4, SCGB1A1, SPP1, SPRR2A, SPRR3, TMEM176A, TMEM176B, TMPRSS11B, TNF, TNFAIP6, TXN, TYROBP

Column: 41467_2025_57668_MOESM4_ESM.xlsx-Figure_2C-HC_Mtb_vs_HC
Genes (1053): ABCA1, ABL2, ABRACL, ABTB2, ACAP1, ACOD1, ACOT1, ACOT2, ACP5, ACSL1, ACSL3, ACSL4, ACSL5, ACTB, ACTG1, ACTN1, ADAM17, ADCY3, ADH5, ADK, ADM, ADORA2B, AFF4, AGFG1, AGO2, AHNAK, AHR, AIF1, AKAP13, AKR1A1, AKR1B1, AKR1C2, AKT3, ALCAM, ALDH1A1, ALDH2, ALOX5, ALOX5AP, ANAPC16, ANKLE2, ANKRD28, ANKRD44, ANP32A, ANP32B, ANPEP, ANXA1, ANXA4, ANXA5, ANXA6, AP2S1, APEX1, APOC1, APOC2, APOL4, AQP3, AQP9, ARC, AREG, ARFGAP3, ARHGAP15, ARHGAP18, ARHGAP30, ARHGDIB, ARHGEF2, ARID4B, ARID5B, ARIH1, ARL2, ARL6IP1, ARL6IP4, ARL6IP5, ARL8B, ARLN, ARPC1B, ARPC3, ARPC5, ARRB2, ASAP1, ASH1L, ASPH, ATF3, ATF4, ATM, ATP13A3, ATP1A1, ATP1B3, ATP2B1, ATP5F1A, ATP5F1D, ATP5IF1, ATP5MC2, ATP5MG, ATP5MJ, ATP5PB, ATP5PF, ATP6V0D2, B3GNT5, B4GALT1, B4GALT5, BACH1, BAG3, BASP1, BAZ1A, BBLN, BCL2A1, BCL3, BEST1, BHLHE41, BID, BIRC3, BLOC1S1, BPIFA1, BPIFB1, BRAF, BRD2, BRI3, BRK1, BST2, BTG1, BTG3, BZW1, C1QB, C1QC, C1orf162, CA2, CALM2, CAMK2D, CAP1, CARD16, CASP1, CAT, CBLB, CCDC107, CCDC200, CCDC85B, CCDC88A, CCDC93, CCL20, CCL22, CCL3, CCL3L1, CCL4, CCL4L2, CCL5, CCND3, CCNL1, CCR7, CCRL2, CD14, CD2, CD274, CD276, CD37, CD3D, CD3E, CD40LG, CD44, CD48, CD52, CD55, CD7, CD81, CD82, CD83, CDC42, CDK14, CDKN1A, CDV3, CELF2, CEMIP2, CFLAR, CHCHD10, CHD1, CHD2, CHMP1B, CHMP4B, CHURC1, CIAO2A, CIITA, CIMIP1, CISD3, CISH, CITED2, CKLF, CKS2, CLCF1, CLDN12, CLDND1, CLIC4, CLK1, CNN2, COMMD6, COMT, COP1, CORO1A, CORO1B, COTL1, COX14, COX5B, COX6B1, COX7A2L, COX7C, COXFA4, COXFA4L3, CRADD, CREB5, CREM, CRIP1, CROCC, CRTAP, CSF1, CSF1R, CSF2, CSK, CSNK1A1, CSRNP1, CSTA, CTNNB1, CTSC, CTSH, CTSL, CUTA, CXCL1, CXCL16, CXCL2, CXCL3, CXCL5, CXCL8, CXCR3, CXCR4, CYBB, CYCS, CYTH1, DAD1, DBNDD2, DCSTAMP, DDIT3, DDIT4, DDX21, DDX3X, DDX3Y, DDX5, DECR1, DEF6, DENND5A, DHRS9, DIAPH2, DNAJA1, DNAJA4, DNAJB1, DNAJB6, DNAJC3, DNTTIP2, DOCK4, DOCK8, DOK2, DOT1L, DPYD, DPYSL2, DPYSL3, DRAM1, DSE, DST, DUSP1, DUSP2, DUSP4, DUSP5, DUSP6, DUT, DYNLT1, ECH1, EDN1, EEF1A1, EEF1B2, EGR1, EHD1, EID1, EIF1, EIF1B, EIF2S3, EIF3F, EIF3K, EIF3L, EIF4A1, EIF4A3, EIF4E, EIF4EBP1, EIF4G2, EIF5, ELF1, ELL2, ELOB, ELOC, ELOVL7, EMP1, EMP3, EPB41L3, EREG, ERN1, ERO1B, ERP29, ERRFI1, ESYT1, ETF1, ETHE1, ETS2, EVI2B, EVL, EZH2, EZR, F3, FABP3, FABP4, FABP5, FAM107B, FAM162A, FAU, FBP1, FBXO11, FCER1G, FCGR1A, FCGR3A, FDFT1, FEM1C, FER, FFAR4, FLI1, FLT1, FLT3LG, FLVCR2, FMNL2, FN1, FNBP1, FNDC3A, FNDC3B, FNIP1, FNIP2, FOS, FOSB, FOSL1, FOSL2, FOXN3, FOXO3, FUCA1, FUS, FYB1, FYN, G0S2, GAB2, GABARAP, GADD45A, GADD45B, GADD45G, GATAD2A, GBE1, GBP2, GCA, GCH1, GCHFR, GCLM, GEM, GLA, GLIPR2, GLIS3, GLRX, GLUL, GMFG, GNAI2, GNG10, GPAT3, GPBP1, GPCPD1, GPD1, GPR132, GPSM3, GRAMD1A, GRK2, GRN, GRPEL1, GSTA1, GSTK1, GSTP1, GYPC, GZMA, GZMB, H1-10, H1-4, H2AX, H3-3B, HAVCR2, HBA2, HBB, HBEGF, HCAR3, HCST, HIF1A, HIGD2A, HIPK2, HIVEP1, HIVEP2, HIVEP3, HLA-DMB, HLA-DPB1, HMGA1, HMGCS1, HMGN2, HMGN3, HMOX1, HNMT, HNRNPC, HNRNPDL, HOPX, HP, HSD17B11, HSP90AA1, HSP90AB1, HSPA1A, HSPA1B, HSPA5, HSPA6, HSPA8, HSPD1, HSPH1, ICAM1, ID2, IDH1, IDI1, IER2, IER3, IER5, IFI30, IFNGR1, IFNGR2, IFRD1, IGBP1, IL1A, IL1B, IL1RN, IL23A, IL32, IL6, IL6R, IL6ST, IL7R, IMPDH1, INF2, INHBA, INO80D, INSIG1, INTS6, IRAK2, IRF1, IRF7, ISCU, ISG15, ISG20, ITGA5, ITGAV, ITGB2, ITGB8, ITM2B, JARID2, JMJD1C, JPT1, JUN, JUNB, JUND, KAT8, KCNE3, KDM6B, KIF1B, KLF6, KLHL21, KLHL29, KMO, KPNA4, KRT19, KYNU, LAIR1, LAMTOR1, LAMTOR2, LAMTOR4, LAT, LAT2, LCK, LCN2, LCP1, LDHB, LDLR, LGALS1, LHFPL2, LIME1, LINGO1, LMNA, LONRF3, LPP, LPXN, LRP1, LRRC59, LRRFIP2, LSM2, LSM4, LSM6, LSP1, LST1, LTA4H, LTB, LY86, MACC1, MAFB, MAFF, MAFG, MAML2, MAP1LC3B, MAP2K3, MAP3K8, MAP4K3, MAP4K4, MAP4K5, MAPK6, MAPKAPK2, MARCKS, MARCKSL1, MARCO, MCEMP1, MCL1, MCTP1, MDH1, MED13, METRNL, MFHAS1, MFSD12, MFSD2A, MGLL, MGST1, MGST3, MINK1, MIS18BP1, MITF, MLPH, MMP10, MMP19, MNDA, MRC1, MRPL34, MRPL57, MRPS21, MRPS34, MS4A4A, MS4A6A, MS4A7, MSANTD3, MSC, MSMB, MT-ATP6, MT-ND1, MT-ND2, MT-ND4L, MT-ND6, MT1A, MT1E, MT1F, MT1G, MT1H, MT1M, MT1X, MT2A, MTF1, MTIF3, MTLN, MUC5AC, MX1, MX2, MYADM, MYD88, MYL12A, MYL12B, MYO1E, MYO1F, NAA38, NAA50, NABP1, NACA, NAF1, NAMPT, NBN, NCF1, NCF2, NCF4, NCKAP1L, NDUFA3, NDUFAF3, NDUFB10, NDUFB3, NDUFB5, NDUFB7, NDUFC1, NDUFS3, NDUFV2, NEDD8, NEU1, NFAT5, NFE2L2, NFIL3, NFKB1, NFKB2, NFKBIA, NFKBIB, NFKBID, NFKBIZ, NHERF1, NIBAN1, NINJ1, NKG7, NMB, NOP10, NOTCH2, NPC1, NPC2, NR3C1, NR4A1, NR4A2, NR4A3, NRIP1, NRIP3, NRP1, NRP2, NUFIP2, NUMB, NUPR1, NUS1, NXF1, OASL, OGFRL1, OLR1, OPTN, OSBPL8, OSER1, OSTF1, OTUD1, OXA1L, OXNAD1, OXSR1, PAFAH1B1, PALM2AKAP2, PARVG, PBX4, PCED1B, PDCD6, PDE3B, PDE4DIP, PDE8A, PDLIM1, PDLIM2, PDLIM5, PEA15, PEAK1, PEBP1, PECAM1, PELI1, PFDN5, PGLS, PHACTR1, PHACTR2, PHLDA1, PHLDA2, PI4K2A, PID1, PIGR, PIK3R5, PIM1, PIM3, PLAUR, PLBD1, PLEK, PLEKHM1, PLEKHM2, PLEKHM3, PLIN2, PLK2, PLK3, PLPP3, PLXDC2, PMAIP1, PNP, PNPLA6, PNPLA8, PNRC1, PNRC2, PPDPF, PPIF, PPM1M, PPP1R10, PPP1R15A, PPP1R15B, PPP2CA, PPP2R2A, PPP2R3A, PRDX3, PRDX5, PRELID1, PRRG4, PSD3, PSEN1, PSMB10, PSMB8, PSMB9, PSMD11, PSMD12, PSME1, PSME4, PSMG2, PTAFR, PTGS2, PTPN1, PTPN12, PTPN18, PTPN6, PTPRCAP, PTPRE, PTPRJ, PTX3, PYCARD, PYURF, QKI, RAB10, RAB1A, RAB21, RAB31, RAB7A, RAB8B, RABGEF1, RAC2, RACK1, RALA, RAPGEF1, RAPGEF2, RAPH1, RASAL2, RASGEF1B, RASGRP3, RB1CC1, RBBP6, RBIS, RBM39, RBM47, RBM8A, RBP4, RBPJ, RCAN1, REL, RELB, RELT, RGCC, RGS1, RGS10, RGS19, RHEB, RHOU, RIOK3, RIPK2, RIT1, RND3, RNF144B, RNF19A, RNF7, RPL10, RPL10A, RPL11, RPL12, RPL14, RPL15, RPL17, RPL19, RPL22, RPL23, RPL24, RPL26, RPL28, RPL29, RPL30, RPL31, RPL32, RPL34, RPL35, RPL35A, RPL36, RPL36A, RPL37, RPL38, RPL39, RPL5, RPL6, RPL7, RPL7A, RPLP2, RPS11, RPS13, RPS14, RPS15A, RPS18, RPS23, RPS24, RPS25, RPS27A, RPS27L, RPS3, RPS3A, RPS4X, RPS4Y1, RPS5, RPS6KA3, RPS7, RPS8, RRAD, RSAD2, RSRC2, RYBP, S100A4, S100A8, SAMHD1, SAMSN1, SAP30BP, SASH1, SASH3, SAT1, SCGB1A1, SCGB3A1, SCP2, SDC2, SDC4, SDCBP, SDHD, SEC11A, SELENOH, SELENOW, SELPLG, SEMA3C, SEPTIN1, SERPINB2, SERPINB3, SERPINB9, SERPINE1, SERTAD1, SERTAD2, SESTD1, SFPQ, SFT2D1, SGK1, SGMS2, SH2D2A, SH3BGRL, SH3BP1, SH3BP5, SIK3, SIPA1L1, SIT1, SKAP1, SLC16A10, SLC25A6, SLC2A6, SLC30A1, SLC39A8, SLC3A2, SLC43A3, SLC6A6, SLC7A11, SLC7A5, SLC7A7, SLC8B1, SLC9B2, SLCO2B1, SLCO3A1, SLPI, SMCHD1, SMCO4, SMDT1, SMIM26, SMS, SNN, SNTB1, SNX10, SNX17, SNX2, SNX3, SNX8, SNX9, SOCS3, SOD2, SORT1, SPAG9, SPHK1, SPI1, SPINT2, SPN, SPOCD1, SPOCK2, SPP1, SPRED1, SPSB1, SQSTM1, SRGN, SRI, SRSF2, SRSF3, SRSF5, SRSF7, SRXN1, SSBP4, SSU72, ST3GAL1, STAC, STK10, STK17A, STMN1, STRN3, STX10, STX11, STXBP2, SUMO2, SYK, SYNGR2, SYNJ2, SYTL3, TAF10, TANK, TBC1D10C, TBC1D12, TBC1D5, TDP2, TENT5C, TEX14, TFF3, TGFB1, TGFBI, TGFBR2, TGOLN2, THBD, THEMIS2, TIAM1, TICAM1, TIMP1, TIPARP, TJP2, TKT, TLNRD1, TLR2, TM4SF19, TMBIM4, TMED5, TMEM14C, TMEM163, TMEM219, TMEM258, TMEM38B, TMSB10, TMSB4X, TNF, TNFAIP2, TNFAIP3, TNFAIP6, TNFAIP8, TNFRSF12A, TNFSF12, TNFSF14, TNFSF9, TNIK, TNIP1, TNIP3, TOM1, TOMM6, TOMM7, TOP1, TP53BP2, TP53INP2, TPRG1, TRA2B, TRAF1, TRAF3, TRAF3IP3, TRAPPC1, TRIB1, TRIO, TRIP10, TSC22D1, TSC22D2, TSC22D3, TSPO, TSPYL2, TSTD1, TTC39B, TUBA1C, TUBB, TUBB2A, TUBB4B, TUBB6, TUT1, TWF2, TXN, TXNDC17, TXNIP, TXNRD1, TYROBP, UAP1, UBA52, UBAP1, UBB, UBC, UBE2D1, UBE2E1, UBE2H, UBE2R2, UBE2S, UBE3A, UBTD2, UCP2, UGCG, UPP1, UQCR10, UQCR11, UQCRB, USP12, VAMP8, VASH1, VCAN, VPS28, VPS29, VPS37B, VSIG4, WAS, WFDC2, WTAP, YME1L1, YWHAH, YWHAQ, ZBTB20, ZBTB43, ZC3H12A, ZC3HAV1, ZEB2, ZFAND2A, ZFAND3, ZFAND5, ZFP36, ZFX, ZFYVE16, ZHX2, ZNF267, ZNF524, ZNF683, ZNF800, ZNFX1, ZSWIM6

Column: 41467_2025_57668_MOESM4_ESM.xlsx-Figure_2C-PLWH_Mtb_vs_PLWH
Genes (874): ABCA1, ABCC1, ABCG2, ABI3, ABL2, ACAP1, ACP5, ACSL1, ACSL3, ACSL4, ACSL5, ACTB, ACTN1, ACYP2, ADAM17, ADM, ADORA2B, ADRM1, AFF4, AGFG1, AGO2, AGPAT4, AGR2, AIFM2, AKAP12, AKAP13, AKIRIN2, AKR1C2, AKR1C3, ALCAM, ALDH3A1, ALOX5, ALOX5AP, ANAPC16, ANKLE2, ANKRD44, ANO5, ANP32B, ANPEP, ANXA1, ANXA5, ANXA6, APEX1, APOC2, AQP9, AREG, ARF4, ARFGAP3, ARHGAP15, ARHGAP18, ARHGDIB, ARHGEF2, ARID5B, ARIH1, ARL6IP1, ARL6IP5, ARL8B, ARPC1B, ARPC5, ASAP1, ASH1L, ASPH, ATF3, ATM, ATP10A, ATP13A3, ATP1A1, ATP1B3, ATP2B1, ATP5F1D, ATP5IF1, ATP5MC2, ATP5MG, ATP6V1H, B3GNT5, B4GALT1, B4GALT5, BACH1, BAG3, BASP1, BAZ1A, BCAR3, BCL2A1, BHLHE41, BID, BPIFB1, BRD2, BTG1, BTG3, BZW1, C12orf57, C1orf162, C5AR1, CA2, CALM2, CAMK2D, CARD16, CBLB, CCDC85B, CCDC88A, CCL17, CCL18, CCL2, CCL20, CCL22, CCL24, CCL3, CCL3L1, CCL4, CCL4L2, CCL5, CCND3, CCNI, CCNL1, CCR7, CCRL2, CD109, CD2, CD274, CD276, CD36, CD37, CD3D, CD3E, CD3G, CD44, CD48, CD55, CD58, CD82, CD83, CD86, CDC42SE2, CDK14, CDKN1A, CDV3, CELF2, CERT1, CES1, CFLAR, CHCHD10, CHD2, CHMP1B, CHMP4B, CHST11, CHST7, CIAO2A, CISH, CITED2, CKLF, CKS2, CLCF1, CNKSR3, CNN2, COLEC12, COMMD6, COP1, CORO1A, CORO1B, COTL1, COX7A2L, COX7C, COXFA4L3, CPEB4, CPNE8, CRADD, CREB5, CREM, CRTAP, CSF1, CSF2, CSRNP1, CSTA, CSTB, CTNNB1, CTSC, CTSD, CTSL, CTSW, CXCL1, CXCL10, CXCL2, CXCL3, CXCL5, CXCL8, CYBB, CYCS, CYTH1, DAPK1, DBNDD2, DDIT4, DDX21, DDX3Y, DDX5, DDX60L, DEFB1, DENND5A, DHRS9, DIAPH2, DISP1, DNAJA1, DNAJA4, DNAJB1, DNAJB6, DNAJC3, DNAJC6, DNMT1, DNTTIP2, DOCK4, DOCK7, DOCK8, DOK2, DOT1L, DPYD, DPYSL3, DRAM1, DSE, DST, DUSP1, DUSP2, DUSP4, DUSP5, DUSP6, DUT, DYM, DYNLT1, EAF1, EDN1, EEF1A1, EEF1B2, EEF1D, EEF1G, EEF2, EFHD2, EGR1, EHD1, EIF3E, EIF3F, EIF3H, EIF3K, EIF3L, EIF4A1, EIF4A3, EIF4B, EIF4E, EIF4G2, EIF5, EIF5A, ELL2, ELOC, ELOVL7, EMP1, EMP3, ENO1, EPB41L1, EPB41L3, EREG, ERP29, ERRFI1, ESYT1, ETF1, ETS2, EVI2B, EVL, EZR, FABP3, FABP4, FABP5, FAM107B, FBP1, FBXO11, FCGR2B, FCN1, FDFT1, FEM1C, FER, FFAR4, FLI1, FLNB, FLT1, FLT3LG, FMNL2, FNDC3B, FNIP1, FNIP2, FOS, FOSB, FOSL1, FOSL2, FOXN3, FOXO3, FYB1, G0S2, GABARAP, GADD45A, GADD45B, GADD45G, GATAD2A, GBE1, GBP2, GCA, GCLM, GEM, GFOD1, GIMAP4, GLA, GLIS3, GLRX, GLUL, GMFG, GNA12, GNA13, GPAT3, GPC4, GPCPD1, GPR183, GPSM3, GRPEL1, GSTA1, GSTK1, GZMA, GZMB, H1-10, H1-4, H4C3, HAVCR2, HBB, HBEGF, HCST, HIF1A, HIGD2A, HIPK2, HIVEP1, HIVEP2, HLA-DMB, HLA-DQA2, HLA-DQB1, HLA-DRB5, HMGA1, HMGN2, HMGN3, HMOX1, HNMT, HNRNPC, HOPX, HSP90AA1, HSP90AB1, HSPA1A, HSPA1B, HSPA5, HSPA6, HSPD1, HSPH1, ICAM1, IER3, IFITM1, IFNG, IFNGR2, IGBP1, IGSF6, IKZF1, IL1A, IL1B, IL1RN, IL2, IL32, IL6, IL6R, IL6ST, IL7R, INF2, INHBA, INSIG1, IRAK2, IRF1, IRF8, ISCU, ITGA5, ITGAV, ITGAX, ITGB2, ITGB8, ITM2B, ITPR1, JAML, JARID2, JMJD1C, JUN, JUNB, KCTD5, KDM6B, KIF1B, KLF6, KLHL29, KMO, KPNA4, KRT19, KYNU, LAMTOR1, LAT2, LDHB, LHFPL2, LIME1, LIPA, LMNA, LONRF3, LPAR1, LPXN, LRP12, LRRC59, LRRFIP2, LSM6, LST1, LTA4H, LTB, LY86, LYN, LYST, MACC1, MAFB, MAFF, MAFG, MAML2, MAP1LC3B, MAP2K3, MAP3K8, MAP4K3, MAP4K4, MAP7D1, MAPK13, MAPK6, MAPKAPK2, MARCKS, MCEMP1, MCL1, ME3, MECP2, MED13, MED27, METRNL, MFHAS1, MFSD12, MFSD2A, MGAT5, MGLL, MGST1, MINK1, MIS18BP1, MITF, MMP19, MNDA, MPP1, MRAS, MRC1, MREG, MRPS21, MRPS34, MSC, MSMB, MSR1, MT-CO3, MT-ND4L, MT1A, MT1E, MT1F, MT1G, MT1H, MT1M, MT1X, MT2A, MUC5AC, MYD88, MYL12A, MYO1E, MYO1F, MYO9B, NAA50, NABP1, NACA, NAMPT, NCF1, NCF2, NCF4, NCOR2, NDUFC1, NEU1, NFAT5, NFE2L2, NFKB1, NFKB2, NFKBIA, NFKBIB, NFKBID, NFKBIZ, NINJ1, NKG7, NMB, NOP53, NPC1, NPLOC4, NQO2, NR1H3, NR3C1, NR4A1, NR4A2, NR4A3, NRIP1, NRP1, NRP2, NUFIP2, NUMB, NUPR1, NUS1, OASL, OGFRL1, OSBPL8, OTUD1, OXA1L, OXSR1, PAG1, PALLD, PALM2AKAP2, PAPSS2, PAQR5, PARVG, PCED1B, PDE4DIP, PDE8A, PDLIM5, PEA15, PEAK1, PELI1, PGLS, PHACTR1, PHLDA1, PHLDA2, PI4KB, PICALM, PID1, PIK3R5, PIM1, PIM3, PITPNA, PKM, PLAUR, PLEK, PLEKHM1, PLEKHM2, PLEKHM3, PLIN2, PLK3, PLPP3, PLXDC2, PMP22, PNP, PNPLA6, PNPLA8, PNRC1, PNRC2, POLR3GL, POM121, PPDPF, PPIF, PPP1R10, PPP1R15A, PPP1R15B, PPP2R3A, PRAM1, PRKAG2, PSD3, PSMB8, PSMB9, PSMD11, PSMD12, PSME4, PTAFR, PTGS2, PTPN12, PTPN6, PTPRE, PTPRJ, PTPRM, PYCARD, PYURF, RAB10, RAB1A, RAB20, RAB31, RAB7A, RAB7B, RAB8B, RABGEF1, RAC2, RACK1, RALA, RAPGEF1, RAPGEF2, RASAL2, RASGEF1B, RBM39, RBM47, RBM8A, RBPJ, RCAN1, RCSD1, REL, RELB, RESF1, RETREG1, RGCC, RGS1, RGS10, RGS19, RHEB, RHOF, RIOK3, RIPK2, RIT1, RND3, RNF144B, RNF19A, RNF213, RPL10, RPL10A, RPL11, RPL12, RPL13, RPL13A, RPL14, RPL15, RPL17, RPL18, RPL19, RPL21, RPL22, RPL23, RPL23A, RPL24, RPL26, RPL27A, RPL28, RPL29, RPL3, RPL30, RPL31, RPL32, RPL34, RPL35, RPL35A, RPL36, RPL36A, RPL37, RPL38, RPL39, RPL4, RPL5, RPL6, RPL7, RPL7A, RPL8, RPL9, RPLP2, RPS11, RPS12, RPS13, RPS14, RPS15A, RPS18, RPS19, RPS2, RPS23, RPS24, RPS25, RPS26, RPS27, RPS27A, RPS27L, RPS29, RPS3, RPS3A, RPS4X, RPS4Y1, RPS5, RPS6, RPS7, RPS8, RPSA, RREB1, RSRC2, RUFY3, RUNX1, SAMHD1, SASH3, SAT1, SCGB1A1, SCGB3A1, SCIMP, SDC2, SDC4, SDCBP, SDCCAG8, SELENOH, SELPLG, SEMA3C, SEPTIN9, SERPINB2, SERPINB9, SERPINE1, SERTAD1, SERTAD2, SFPQ, SGK1, SGMS2, SH2B3, SH3BGRL, SH3BP5, SIK2, SIK3, SIPA1L1, SIPA1L2, SKAP1, SLC11A1, SLC16A10, SLC16A6, SLC25A13, SLC25A6, SLC2A6, SLC30A1, SLC39A10, SLC39A8, SLC3A2, SLC43A2, SLC43A3, SLC6A6, SLC7A11, SLC7A7, SLC8B1, SLC9A7, SLCO2B1, SLCO3A1, SLPI, SMARCA2, SMCO4, SMOX, SMS, SNN, SNTB1, SNX2, SNX8, SNX9, SOAT1, SOCS3, SOD2, SORT1, SPAG9, SPHK1, SPN, SPOCD1, SPP1, SPRED2, SPSB1, SQSTM1, SRGN, SRSF2, SRXN1, ST3GAL1, STAC, STK10, STRN3, STX11, STX4, SUMO2, SYK, TBC1D10C, TBC1D5, TBC1D8, TBXAS1, TCEAL9, TDP2, TEX14, TFF3, TFPI, TGFB1, TGFBR1, TGFBR2, TGM2, THBD, TIMP1, TKT, TLE1, TLNRD1, TLR2, TM4SF19, TMA7, TMED5, TMEM163, TMEM219, TMEM258, TMEM38B, TMSB4X, TNF, TNFAIP3, TNFAIP6, TNFRSF12A, TNFSF12, TNFSF14, TNFSF9, TNIK, TNIP1, TNIP3, TNS3, TOM1, TOMM7, TOP1, TP53BP2, TPM4, TPRG1, TRAF1, TRAF3, TRAF3IP3, TRAPPC1, TRIB1, TRIM22, TRIM25, TRIO, TRPS1, TSC22D1, TSC22D2, TTC39B, TUBA1C, TUBB2A, TUBB4B, TUBB6, TXN, TXNIP, TXNRD1, UAP1, UBAP1, UBASH3B, UBB, UBC, UBE2K, UBE2R2, UBE2S, UBTD2, UGCG, UPP1, UQCR10, UQCRB, USP12, VAC14, VAMP8, VCP, VPS53, VSIG4, WAS, WFDC2, WTAP, YPEL3, YWHAH, YWHAQ, ZBTB20, ZBTB43, ZBTB7C, ZC3H12A, ZEB2, ZFAND2A, ZFAND3, ZFP36, ZFYVE16, ZHX2, ZMIZ1, ZNF267, ZSWIM6

Column: 41467_2025_57668_MOESM4_ESM.xlsx-Figure_3A-AMs
Genes (552): ABCG1, ABL2, ACYP2, ADM, AHNAK, AKAP12, AKR1C2, AKT3, ALAS1, ALCAM, ALDH2, ANXA1, AP2S1, APBB1IP, APOC1, APOC2, AQP3, AQP9, ARC, ARL15, ATF3, ATF4, ATP2B1, ATP9B, B2M, BAG3, BCL2A1, BEST1, BPIFB1, BRD2, BST2, BTG1, CA2, CAMK2D, CCDC200, CCL18, CCL2, CCL20, CCL22, CCL24, CCL3, CCL3L1, CCL4, CCL4L2, CCR7, CCRL2, CD36, CD55, CD83, CD99, CDC42SE2, CDK14, CDKN1A, CHIT1, CHST11, CIITA, CIMIP4, CITED2, CLCF1, CLIC4, CMIP, CNKSR3, COLEC12, COXFA4L3, CRIP1, CRIPTO, CSF2, CST3, CSTB, CTSB, CXCL1, CXCL10, CXCL2, CXCL3, CXCL5, CXCL8, CYCS, CYP1B1, CYTL1, DAPK1, DDX3Y, DDX5, DDX60L, DEFB1, DENND5A, DNAJA1, DNAJA4, DNAJB1, DOCK2, DOCK3, DUSP1, DUSP2, DUSP5, EDN1, EGR1, EHD1, EIF1, EIF1B, EIF4A3, EIF4E, ELOVL7, EREG, ERO1B, ETS2, ETV6, EVI5, F3, FABP3, FABP4, FABP5, FCGR2B, FCN1, FGL2, FN1, FOLR3, FOS, FOSB, FXYD5, G0S2, GADD45A, GADD45B, GBP2, GPD1, GPR132, GSN, H2AZ1, H3-3B, HBB, HBEGF, HCAR2, HCAR3, HIVEP2, HLA-A, HLA-C, HLA-DQA1, HLA-DQA2, HLA-DQB1, HLA-DRB5, HMGCS1, HNRNPC, HP, HSP90AA1, HSPA1B, HSPA8, ID2, IDI1, IER2, IER3, IER5, IFI27, IFI30, IFIT2, IFNG, IGFBP2, IGSF6, IL1A, IL1B, IL2, IL23A, IL32, IL6, IL7R, INHBA, INSIG1, ITGAX, ITGB8, JARID2, JUN, JUNB, KCNAB2, KCNMA1, KCTD12, KDM6B, KLF6, KLHL21, KMO, LAIR1, LDLR, LGALS1, LINGO1, LPL, LRMDA, LSAMP, LSP1, LTB, LY86, LYZ, MAFB, MAFF, MAP1LC3B, MARCKS, MARCO, MBNL1, MCEMP1, MCL1, MCTP1, MDK, MFSD2A, MGAT5, MGLL, MGST3, MITF, MSMB, MT-ATP6, MT-ND1, MT-ND2, MT-ND3, MT-ND4, MT-ND6, MT1A, MT1E, MT1F, MT1G, MT1H, MT1M, MT1X, MT2A, MYADM, NAMPT, NCEH1, NFKB1, NFKBIA, NFKBIB, NFKBIZ, NICOL1, NR1H3, NR4A1, NRP1, OASL, OGFRL1, OLR1, OSBPL8, PALLD, PDLIM1, PHLDA2, PLAAT3, PLAUR, PLIN2, PLK3, PLXDC2, PMAIP1, PNP, PNRC1, PNRC2, PPDPF, PPP1R10, PPP1R14B, PPP1R15A, PSME4, PTGS2, PTPRC, PTX3, RAB20, RAB7A, RABGEF1, RAPGEF1, RBP4, REL, RETN, RGCC, RND3, RPL18, RPL36, RRAD, RREB1, S100A4, SAT1, SCD, SDC2, SDC4, SELPLG, SEPTIN9, SERPINA1, SERPINB2, SERTAD1, SFMBT2, SIK2, SLC8A1, SLCO3A1, SMIM43, SNX10, SNX9, SOD2, SPIDR, SPMIP9, SPOCD1, SPP1, SRGN, SSBP3, STAT1, STMN1, TAGLN2, TBC1D3H, TBC1D3I, TBC1D3K, TBC1D8, TBX10, TBX15, TBX22, TBX4, TBX5, TBXT, TCF21, TCF23, TCHHL1, TCL1A, TCL1B, TCP11X1, TCP11X2, TECTB, TEDDM1, TEKT3, TEX13A, TEX13B, TEX13C, TEX13D, TEX14, TEX15, TEX44, TEX47, TEX50, TEX51, TEX53, TFAP2B, TFF3, TFRC, TGFB1, TGIF2LX, TGIF2LY, TGM6, TH, THBS1, THY1, TINAG, TJP2, TKTL2, TLE7, TLX1, TLX2, TLX3, TM4SF18, TMEM132E, TMEM174, TMEM200C, TMEM202, TMEM210, TMEM213, TMEM215, TMEM225, TMEM229A, TMEM235, TMEM239, TMEM247, TMEM270, TMEM271, TMEM278, TMEM59L, TNF, TNFAIP3, TNFAIP6, TNFAIP8, TNIP3, TNMD, TNP1, TNP2, TNS3, TP53TG3, TP53TG3B, TP53TG3C, TP53TG3E, TP53TG3F, TPD52L3, TPM4, TPRG1, TPSG1, TRAF1, TRAM1L1, TREM1, TREM2, TRHR, TRIM40, TRIM42, TRIM43, TRIM43B, TRIM48, TRIM49, TRIM49B, TRIM49C, TRIM49D1, TRIM49D2, TRIM51, TRIM51G, TRIM64, TRIM64B, TRIM64C, TRIM75, TRIM77, TRIQK, TRPS1, TSHB, TSPO, TSPO2, TSPY1, TSPY10, TSPY2, TSPY3, TSPY4, TSPY8, TSPY9, TSSK1B, TTPA, TUB, TUBA1C, TUBA3C, TUBA3D, TUBAL3, TUBB4B, TUNAR, TXN, TXNIP, TYR, TYRP1, UAP1, UBASH3B, UBB, UBC, UBE2D1, UBE2QL1, UBE2S, UBQLN3, UBTD2, UBTFL1, UCN3, UGT1A1, UGT1A10, UGT1A3, UGT1A4, UGT1A5, UGT1A7, UGT1A8, UGT1A9, UGT2A2, UGT2A3, UGT2B10, UGT2B11, UGT2B15, UGT2B17, UGT2B28, UNC93A, UNCX, USH1C, USH1G, USP12, USP17L1, USP17L10, USP17L11, USP17L12, USP17L13, USP17L15, USP17L17, USP17L18, USP17L19, USP17L2, USP17L20, USP17L21, USP17L22, USP17L23, USP17L24, USP17L25, USP17L26, USP17L27, USP17L28, USP17L29, USP17L3, USP17L30, USP17L4, USP17L5, USP17L7, USP17L8, USP26, USP29, UTP14C, UTRN, VCX, VCX2, VCX3A, VCY, VCY1B, VIP, VMO1, VN1R2, VN1R4, VPREB1, VPS53, VSTM2A, VSTM2B, VSTM5, VSX1, VWA2, VWA5B2, WARS1, WEE2, WFDC12, WFDC5, WFDC6, WFDC8, WFDC9, WIF1, WNT16, WNT2, WNT8A, WTAP, XAGE2, XAGE3, XAGE5, XKR5, XKRX, ZAR1, ZBTB43, ZBTB7C, ZC3H12A, ZCCHC13, ZDHHC22, ZFHX4, ZFP36, ZFX, ZG16, ZIC1, ZIC2, ZIC3, ZIC4, ZIC5, ZIM3, ZMIZ1, ZNF479, ZNF488, ZNF534, ZNF648, ZNF662, ZNF676, ZNF705B, ZNF705D, ZNF705G, ZNF728, ZNF729, ZNF732, ZNF735, ZNRF4, ZP4, ZPBP2, ZSCAN5B, ZSCAN5C

Column: 41467_2025_57668_MOESM4_ESM.xlsx-Figure_3A-Monocytes
Genes (528): ABHD2, ABRACL, ANKH, ANXA1, APEX1, APOC1, APOC2, APP, ARHGAP24, ARL15, C3AR1, C5AR1, CAMK1, CCL24, CCL3, CCL3L1, CCL4L2, CCR2, CD1B, CD52, CFD, CIB1, CKLF, CLEC4E, COLEC12, COMMD6, COX6B1, CRIP1, CST3, CTSD, CTSL, CYP1B1, DAB2, DCXR, DHRS4L2, DUSP1, ENG, EZR, FCGR2B, FCN1, FGR, FTH1, GLDN, GLRX, GLUD1, GLUL, GSN, GSTP1, HBB, HLA-A, HLA-B, HLA-C, HLA-DQA2, HLA-DRB5, HMOX1, HSPA1A, IFI30, IGSF6, JUP, KLF2, KLF6, LAIR1, LIMD2, LIPA, LMNA, LPL, LRRFIP1, LSP1, LTA4H, MCL1, MT-ATP8, MT-CO3, MT-ND1, MT-ND3, MYADM, OLR1, PDLIM1, PIM1, PLBD1, PPDPF, RETN, RGCC, RPL27A, RPL36, RPS6, RPS9, S100A4, S100A6, SAT1, SCAND3, SELENOK, SFMBT2, SLC1A5, SLC25A37, SLC25A6, SORT1, SRGN, STAC, TAGLN2, TGFBR1, TMEM176A, TMEM176B, TMEM70, TREM1, TREM2, TTC6, TTC9B, TTK, TTLL11, TTLL13, TTLL2, TTLL6, TTLL8, TTR, TTYH1, TUB, TUBA3C, TUBA3D, TUBA3E, TUBA4B, TUBA8, TUBAL3, TUBB1, TUBB2B, TUBB8B, TUBG2, TULP1, TUNAR, TUSC3, TWIST1, TWIST2, TXN, TXNDC2, TXNDC8, TYMS, TYR, TYRO3, TYROBP, TYRP1, UBASH3A, UBD, UBE2C, UBE2L5, UBE2QL1, UBE2U, UBL4B, UBQLN3, UBQLNL, UBTFL1, UBXN10, UCMA, UCN, UCN2, UCN3, UCP1, UGT1A1, UGT1A10, UGT1A3, UGT1A4, UGT1A5, UGT1A6, UGT1A7, UGT1A8, UGT1A9, UGT2A1, UGT2A2, UGT2A3, UGT2B10, UGT2B11, UGT2B15, UGT2B17, UGT2B28, UGT2B4, UGT2B7, UGT3A1, UGT3A2, UGT8, UHRF1, ULBP3, UMOD, UNC13C, UNC5CL, UNC80, UNC93A, UNCX, UPK1A, UPK1B, UPK2, UPK3A, UPK3B, UPK3BL2, UQCRHL, URAD, UROC1, USH1C, USH1G, USH2A, USHBP1, USP17L1, USP17L10, USP17L11, USP17L12, USP17L13, USP17L15, USP17L17, USP17L18, USP17L19, USP17L2, USP17L20, USP17L21, USP17L22, USP17L23, USP17L24, USP17L25, USP17L26, USP17L27, USP17L28, USP17L29, USP17L3, USP17L30, USP17L4, USP17L5, USP17L7, USP17L8, USP2, USP26, USP29, USP44, USP50, USP6, UTP14C, UTS2B, UTS2R, VANGL1, VANGL2, VASH2, VAT1L, VAX1, VAX2, VCAM1, VCAN, VCX, VCX2, VCX3A, VCX3B, VCY, VCY1B, VEGFC, VEGFD, VENTX, VEPH1, VGF, VGLL1, VGLL2, VGLL3, VHLL, VIP, VIPR1, VIPR2, VIT, VN1R1, VN1R2, VN1R4, VPREB1, VPREB3, VPS37D, VRTN, VSIG1, VSIG10L2, VSIG2, VSIG8, VSNL1, VSTM2A, VSTM2B, VSTM4, VSTM5, VSX1, VSX2, VTCN1, VTN, VWA1, VWA2, VWA3A, VWA3B, VWA5B1, VWA5B2, VWC2L, VWCE, VWDE, VXN, WASF3, WDR17, WDR38, WDR62, WDR64, WDR72, WDR76, WDR86, WDR87, WDR88, WDR93, WEE1, WEE2, WFDC1, WFDC10A, WFDC10B, WFDC11, WFDC12, WFDC13, WFDC3, WFDC5, WFDC6, WFDC8, WFDC9, WFIKKN1, WFIKKN2, WIF1, WIPF3, WNK2, WNK3, WNK4, WNT1, WNT11, WNT16, WNT2, WNT3, WNT4, WNT7A, WNT7B, WNT8A, WNT8B, WNT9B, WSCD1, WSCD2, WT1, WTIP, WWC1, XAGE1A, XAGE1B, XAGE2, XAGE3, XAGE5, XCR1, XKR3, XKR4, XKR5, XKR7, XKR9, XKRX, XPNPEP2, XRCC2, XYLT2, YAP1, YBX2, YES1, YIPF7, YPEL4, YY2, ZAN, ZAR1, ZAR1L, ZBBX, ZBED2, ZBED6, ZBTB12, ZBTB16, ZBTB7C, ZBTB8A, ZBTB8B, ZC2HC1B, ZC3H12B, ZC3H12D, ZC3HAV1L, ZCCHC13, ZCCHC18, ZDHHC15, ZDHHC22, ZFHX4, ZFP2, ZFP28, ZFP37, ZFP42, ZFP62, ZFR2, ZG16, ZG16B, ZIC1, ZIC2, ZIC3, ZIC4, ZIC5, ZIK1, ZIM2, ZIM3, ZKSCAN7, ZMAT4, ZMYND10, ZMYND12, ZNF112, ZNF114, ZNF117, ZNF132, ZNF133, ZNF135, ZNF154, ZNF157, ZNF16, ZNF174, ZNF177, ZNF184, ZNF205, ZNF208, ZNF225, ZNF23, ZNF230, ZNF233, ZNF239, ZNF257, ZNF280A, ZNF280B, ZNF284, ZNF285, ZNF287, ZNF300, ZNF324B, ZNF329, ZNF334, ZNF347, ZNF354C, ZNF365, ZNF367, ZNF382, ZNF383, ZNF385B, ZNF385C, ZNF391, ZNF404, ZNF415, ZNF418, ZNF419, ZNF423, ZNF433, ZNF443, ZNF449, ZNF454, ZNF474, ZNF479, ZNF488, ZNF491, ZNF492, ZNF502, ZNF525, ZNF526, ZNF527, ZNF528, ZNF534, ZNF536, ZNF540, ZNF541, ZNF556, ZNF560, ZNF57, ZNF571, ZNF572, ZNF573, ZNF578, ZNF599, ZNF608, ZNF613, ZNF619, ZNF620, ZNF625, ZNF648, ZNF660, ZNF662, ZNF676, ZNF679, ZNF682, ZNF683, ZNF695, ZNF696, ZNF705A, ZNF705B, ZNF705D, ZNF705G, ZNF716, ZNF723, ZNF727, ZNF728, ZNF729, ZNF730, ZNF732, ZNF735, ZNF74, ZNF750, ZNF772, ZNF792, ZNF793, ZNF80, ZNF804B, ZNF823, ZNF827, ZNF835, ZNF837, ZNF839, ZNF850, ZNF853, ZNF860, ZNF878, ZNF883, ZNF98, ZNF99, ZNRF4, ZP1, ZP2, ZP4, ZPBP, ZPBP2, ZPLD1, ZSCAN1, ZSCAN10, ZSCAN23, ZSCAN4, ZSCAN5B, ZSCAN5C, ZSWIM2, ZWINT, ZYG11A
